Paper: PMC3941116 (part 4 of 4)
Gene lists read by software from the paper's tables and supplementary files (Rummagene). Names were converted to human gene symbols, whatever the organism studied; row order is not kept.

Column: supp_gr.162537.113_TableS4_1963_editing_sites_in_non-CDS_hg19.xls-TableS4-genesymbol
Caption: Supplemental Material
Genes (199): ACBD4 ACSL6 AHR ANAPC16 ANAPC5 ARRDC1 ARSD AS3MT ATG14 ATM BPNT1 C15orf40 CCDC125 CENPN CERS4 CFLAR CHST6 CLASP2 CLDN12 CLXN COQ4 COX18 CRCP CTSB CWF19L1 CYCS DENND6A DFFA DHFR DHTKD1 DMAC2L DMTF1 DNM1 DRC8 DUSP19 EFHC1 EIF3K ERCC4 F11R FAABTP FBXO9 FBXW8 FKBP4 FOXRED2 GATD1 GDPD1 GINS1 GJD3 GK5 GNB4 GNE GNL3L GNPNAT1 GNPTG H6PD HEATR3 HOMEZ ICE2 ICMT IFNAR2 IFT22 IL10RB INIP INPP5B KAT8 KATNBL1 KLHL27 LMLN LONP2 LRP11 LRRC57 LYRM7 MAP6 MAVS MDM4 MED18 METTL2A METTL6 MFSD11 MFSD12 MIGA2 MINDY1 MRI1 MRPL30 MZF1 N4BP2L2 NBL1 NBPF1 NBPF15 NBPF20 NBPF3 NDE1 NDUFC2 NDUFV3 NFATC2IP NICN1 NMNAT1 NOM1 NPLOC4 NUP43 NXPE3 OGA OPA3 OSGEP PAAF1 PAICS PAPOLA PCCB PCNX2 PDE4DIP PFAS PGPEP1 PHACTR4 PHAX PIGX PLD3 PLEKHA2 POGZ POLQ POLR2J3 PPP1R12B PRKAR2A PSMB2 PTEN RAB11FIP3 RAB11FIP4 RABGEF1 RALGAPA1 RASA4 RBBP9 RBM5 RBM6 REPS2 RHOBTB3 RIC8B RNF114 RNF216 RNFT2 RPL27A RPL30 RPL7L1 SANBR SDE2 SERBP1 SERF2 SFXN5 SGK3 SH3BP2 SLC20A2 SLC25A53 SLC35D4 SMIM7 SMYD4 SNED1 SNRPD3 SNRPN SPTAN1 SPTLC1 STEEP1 STK4 STUM TARDBP TIPE1 TMEM165 TMEM170A TMEM192 TMOD3 TMT1A TOMM40 TPM4 TRMT2B TRMT9B TTC19 TXNDC15 UBA1 UBOX5 UPK3BL1 VHL VPS41 VPS53 WDR4 XIAP ZBTB24 ZC3H14 ZFP30 ZNF154 ZNF169 ZNF264 ZNF320 ZNF329 ZNF417 ZNF431 ZNF440 ZNF500 ZNF527 ZNF587 ZNF69 ZNF83 ZYG11B

Column: supp_gr.162537.113_TableS5B_129_editing_candidates_in_CDS_for_validation_hg19.xls-TableS5B-genesymbol
Caption: Supplemental Material
Genes (85): AGFG1 AKAP8L ANKDD1A ANKRD13A ANKRD42 ARMCX1 BBS4 BCAS1 BEST1 C22orf23 CERT1 CHD1 CSTF3 DHX15 EEF1AKMT2 EVI5L FAM90A1 FIS1 FLNB FOXO3 GABARAP GALNT17 GIPC1 GLB1 GOLGA3 GPR153 GRIN2C GRM4 GSTO1 GTF3A HSD11B1L IFT27 ITFG1 KCNA2 KCNIP3 LMLN LSAMP MAST2 METTL6 MICU2 MLLT1 MORF4L1 NEU4 NOP14 PDCD7 PDE1C PDZD7 PGD PHB2 PHKA2 PLCH2 PPIL3 PUS1 RERE RMND5B RNF10 RUNDC1 RYK SEMA6A SIMC1 SLC25A25 SLC38A5 SLC38A6 SOCS6 SON SPTBN1 SSBP2 STIM1 STYXL1 SULT1A3 SYN1 TAF5L TMEM230 TMEM63B TMEM67 TNRC18 TNRC6A TOP6BL TOX TPI1 TRAF3IP2 UBA3 UNC13A UNC80 ZBTB18

Column: supp_gr.162537.113_TableS11_44_RDD_sites_validated_by_ICE_method.xlsx-Table-genesymbol
Caption: Supplemental Material
Genes (32): AEN ARFGAP2 B4GALT2 CENPA CTSA DCAF11 DLGAP3 EIF2B1 FADS1 FKBP3 GRIPAP1 INSIG2 MLXIP MRPS5 NDFIP1 NFAT5 NPLOC4 NSMCE1 PDE7A PHTF1 PTPN14 SCAMP4 SDF4 SGK3 SLC9A7 SNRPN TBCB TMEM91 TPCN1 TSPAN4 TTLL3 WDR45B

Column: supp_gr.162537.113_TableS7A_931_sites_for_validation_hg19.xls-TableS7A-genesymbol
Caption: Supplemental Material
Genes (188): ABHD2 ACBD7 ACOX1 ADAM19 ADAT1 AJUBA ANAPC5 ANKRD16 ANKRD18A ANKRD36 ANKRD36B APOL6 APOOL ARHGEF12 ARIH2 ARSD ATG14 ATP1A2 ATP5MC2 BDH1 BSDC1 C19orf12 CCDC97 CDH22 CENATAC CEP97 CFAP210 CFAP418 CLN8 CLXN COPS5 COQ4 CRCP CRTC1 CTC1 CTNND2 CTSB CWF19L1 CYCS DCAF16 DCAF8 DFFA DHFR DIP2C DNAJC24 DNM1 DPY19L4 EFR3B EIF2S3 ENOSF1 ERCC4 FADS2 FAM20B FBXL16 FBXO9 FKBP4 FLCN GABRB3 GBP4 GDPD1 GGA2 GM2A GNE GNL3L GPATCH8 GPLD1 GRIN2A GRK3 GRSF1 HADHB HIF3A HPCAL4 IL17RD INPP5B KATNBL1 KCNIP4 KIAA0930 KIF1B KLHL27 LMLN LRRTM4 LYRM7 MAN2A1 MAP6 MATR3 MCM4 MECR METTL16 MIGA2 MMACHC MORN2 MPP2 MREG MRI1 MRPL19 MRPL28 MTPAP MVP NAPEPLD NBPF1 NBPF11 NBPF14 NBPF15 NBPF20 NBPF3 NICN1 NMT2 NUP43 NUSAP1 OSTM1 OTUD7B PAICS PARL PATJ PCDH9 PDGFA PDZD7 PGPEP1 PLSCR3 POGZ POLR1B POLR2J3 PPIA PRH1 PSMD4 PVR PXMP4 RAB11FIP4 RAB36 RAB37 RASSF1 RBFOX1 REPS2 RIC8B RIMS3 RNF216 RNFT2 RPL5 RPS20 RSL1D1 SDE2 SEC16A SERF2 SFXN5 SGTB SIRT2 SLC12A6 SLC22A5 SLC25A29 SLC25A43 SLC25A53 SLC30A4 SLC35E1 SLC38A11 SMIM7 SNAPC3 SNTA1 SPRYD7 SPTAN1 SRFBP1 SSR3 STK35 STK4 STRIP2 STUM SURF4 SYNJ2BP TAF1 TAF1D TEAD1 TIMM29 TMEM237 TNKS TRIM27 TUBGCP5 UVRAG VEZF1 VMAC VPS53 WDR31 XIAP XPNPEP3 ZGLP1 ZNF417 ZNF621 ZNF626 ZNF708 ZYG11B

Column: supp_gr.162537.113_TableS5A_14393_A-to-G_candidates_before_validation_by_ICE-Seq_hg19.xls-TableS5A-genesymbol
Caption: Supplemental Material
Genes (1529): AAK1 AARSD1 ABCC9 ABHD11 ABHD18 ABHD2 ABI1 ACAP3 ACBD4 ACBD7 ACOX1 ACSL3 ACSL6 ACTG1 ACTL6B ACTR1B ACTR3 ADAM19 ADAM28 ADAP2 ADAT1 ADD1 ADGRB1 ADGRB3 ADGRL1 AFMID AGAP1 AGAP5 AGAP9 AGFG1 AHI1 AHR AHRR AJUBA AKAP5 AKAP8L AKR7A2 AKT3 ALDH6A1 ALDH7A1 ALG10B ALG13 ANAPC16 ANAPC5 ANAPC7 ANGEL1 ANK1 ANK2 ANK3 ANKDD1A ANKHD1 ANKIB1 ANKRD13A ANKRD16 ANKRD18A ANKRD23 ANKRD26 ANKRD36 ANKRD36B ANKRD36C ANKRD42 ANKRD46 ANKS1B ANKS4B ANLN ANTXR1 AP3B1 AP4M1 AP5B1 AP5S1 APBA3 APC APOL6 APOOL APPL1 AQP4 ARGLU1 ARHGAP1 ARHGAP26 ARHGEF1 ARHGEF12 ARHGEF7 ARIH2 ARK2N ARL16 ARL17B ARL8A ARMCX1 ARPC2 ARPC3 ARRDC1 ARSD AS3MT ASAP1 ASB3 ASIC2 ASPA ASPHD1 ASRGL1 ATAD3B ATG14 ATG4C ATM ATP1A2 ATP1A3 ATP1B3 ATP2A2 ATP5F1A ATP5MC2 ATP5MK ATP7A ATP8B2 ATP9B ATRNL1 ATXN3 AUTS2 AXL B3GAT1 BABAM1 BAZ1B BAZ2B BBS1 BBS4 BCAS1 BCAT2 BDH1 BEST1 BICDL1 BICRAL BIN1 BIRC6 BIVM BLCAP BMERB1 BMPR2 BPNT1 BRINP3 BRSK1 BRWD1 BSDC1 BTBD7 C11orf58 C12orf76 C15orf40 C16orf46 C19orf12 C1orf159 C22orf23 C2CD5 C2orf68 C6orf62 C9orf72 CA5B CABIN1 CACNA1B CACNA1D CACNA2D2 CACNB1 CACNB4 CADM2 CALCOCO2 CALM2 CAMK1D CAMK2A CAMKK1 CAMLG CAPNS1 CARD19 CARM1 CASP9 CBY1 CCAR1 CCDC102B CCDC124 CCDC125 CCDC22 CCDC24 CCDC25 CCDC30 CCDC32 CCDC88A CCDC97 CCNC CCPG1 CCT3 CD22 CD302 CD46 CDH11 CDH22 CDH9 CDK10 CDK13 CDK18 CELF1 CELF2 CELF6 CENATAC CENPN CENPO CENPV CEP70 CEP78 CEP89 CEP97 CERCAM CERS4 CERT1 CFAP210 CFAP36 CFAP418 CFLAR CHADL CHD1 CHD4 CHFR CHGA CHKA CHN1 CHN2 CHST6 CINP CLASP2 CLCN2 CLDN11 CLDN12 CLK1 CLN8 CLXN CMC2 CNDP1 CNPY2 CNTN1 CNTNAP1 CNTNAP2 COA1 COG7 COLQ COPA COPE COPS4 COPS5 COPS7A COQ4 COX11 COX15 COX18 COX7A2 COX7B COXFA4 CPEB3 CPM CPNE1 CPNE7 CPSF2 CPSF7 CPT1A CRCP CRIM1 CRTC1 CSAD CSMD1 CSNK1E CSPG5 CSRNP3 CSTF3 CTC1 CTIF CTNNA2 CTNNA3 CTNND2 CTSA CTSB CTSS CWF19L1 CYCS CYFIP2 CYP4X1 CYRIB DCAF10 DCAF16 DCAF5 DCAF8 DCAKD DCLRE1C DCTN3 DCUN1D2 DDHD2 DDOST DDT DDX19A DDX24 DDX46 DENND2C DENND3 DENND4A DENND6A DFFA DGKB DGKZ DHDDS DHFR DHFR2 DHTKD1 DHX15 DIP2C DLGAP1 DLGAP3 DLGAP5 DMAC2L DMTF1 DNAAF5 DNAH9 DNAJA1 DNAJC17 DNAJC24 DNAJC6 DNAJC7 DNM1 DNM1L DNM3 DOCK10 DOCK4 DONSON DOP1B DPH1 DPH2 DPH7 DPM1 DPP10 DPY19L2 DPY19L4 DRC8 DSEL DST DTD2 DUSP18 DUSP19 DUSP28 DYNC2I1 DYNC2LI1 DYNLT2B DYRK1A DZIP3 ECHDC2 ECI2 EEF1AKMT2 EEF2K EEIG1 EFHC1 EFR3B EGFL8 EID2B EIF2B1 EIF2S3 EIF3K EIF4G3 EIF4H ELAVL3 ELOVL5 ELP2 EML2 ENAH ENDOV ENOSF1 ENPP2 EPB41L2 EPN2 EPS15 ERBB4 ERCC1 ERCC3 ERCC4 ETNPPL EVI5 EVI5L EXOSC10 EXOSC2 EXOSC6 F11R FA2H FAABTP FADS1 FADS2 FAM120AOS FAM13B FAM153A FAM162A FAM171A1 FAM20B FAM221A FAM53B FAM90A1 FARP2 FASTK FAT3 FBXL12 FBXL16 FBXL18 FBXL2 FBXL7 FBXO11 FBXO21 FBXO41 FBXO9 FBXW2 FBXW8 FCF1 FCHO1 FDFT1 FDPS FGD6 FGF14 FIS1 FITM2 FKBP11 FKBP3 FKBP4 FLCN FLNA FLNB FMNL2 FNBP1 FNTA FOCAD FOXK1 FOXO3 FOXRED1 FOXRED2 FRMD3 FRMD4A FRMD5 FRRS1L FSD1L FXYD7 FYN FYRD1 GABARAP GABARAPL2 GABRA3 GABRB3 GABRD GAK GAL3ST1 GALNT17 GARNL3 GATD1 GBP4 GCLC GDE1 GDF1 GDPD1 GFM2 GFOD2 GGA2 GGT7 GINS1 GIPC1 GIT2 GJA1 GJD3 GK5 GKN1 GLB1 GLDN GLS2 GLUD1 GM2A GNB1 GNB4 GNE GNL3 GNL3L GNPNAT1 GNPTG GOLGA3 GOLM2 GOLPH3L GPALPP1 GPATCH8 GPC1 GPHN GPI GPLD1 GPM6A GPR153 GPR158 GPRC5B GRAMD2B GRAMD4 GRIA2 GRIA3 GRIA4 GRIK1 GRIK5 GRIN2A GRIN2C GRINA GRK3 GRM1 GRM4 GRSF1 GSN GSR GSTO1 GTF2F1 GTF2H3 GTF3A GXYLT1 GYS1 H2AC6 H2AZ2 H6PD HADHA HADHB HAPSTR1 HARS1 HAUS2 HDAC5 HDAC8 HEATR3 HEPACAM HERC2 HIF3A HIGD1A HIGD2A HINT1 HIP1 HNRNPA1L2 HNRNPC HNRNPLL HOMEZ HP1BP3 HPCAL4 HR HSBP1 HSD11B1L HSD17B14 HSPB8 HSPD1 HTR2C HYCC2 ICA1L ICE2 ICMT IFNAR1 IFNAR2 IFT22 IFT25 IFT27 IFT43 IGBP1 IGFBP7 IL10RB IL17D IL17RA IL17RD IL18BP IL1RAPL1 INIP INPP1 INPP5B INSL3 INSL6 INSYN1 INTS1 INTS15 IPO9 IQCE IQSEC1 IRAK1BP1 IRF4 ISG20L2 IST1 ITCH ITFG1 ITGAE ITGB1BP1 ITPA JAKMIP2 JAM3 JMJD1C JMJD6 JRK KANSL1 KAT8 KATNB1 KATNBL1 KCNA1 KCNA2 KCNC3 KCNH1 KCNIP3 KCNIP4 KCNMA1 KCTD15 KCTD6 KEAP1 KIAA0930 KIAA1328 KIAA1755 KIDINS220 KIF1B KIF20B KIF3A KIF3B KIF5B KLC1 KLC4 KLHL2 KLHL23 KLHL24 KLHL27 KLHL5 KMT2D KRABD2 KRCC1 KRIT1 KXD1 L2HGDH LAMP2 LAMTOR4 LARS1 LCMT1 LDB2 LFNG LGI4 LGMN LIMD1 LLGL1 LMLN LONP2 LRCH3 LRFN5 LRP11 LRP1B LRRC23 LRRC37A2 LRRC43 LRRC47 LRRC57 LRRC59 LRRFIP2 LRRTM4 LSAMP LTBP2 LUC7L LUC7L2 LURAP1 LYRM2 LYRM7 LZTS2 MAB21L3 MACROD1 MAGI2 MAGT1 MALSU1 MAN2A1 MAP3K3 MAP3K5 MAP4K4 MAP4K5 MAP6 MAP6D1 MAP7 MAP7D1 MAPK10 MAPK14 MAPK8 MAPT MARK3 MAST2 MATR3 MAVS MBNL1 MBOAT7 MBTD1 MCAM MCCC1 MCF2L MCM4 MCPH1 MCTP1 MDM4 MEAF6 MECR MED18 MED22 MED28 MEF2A MEF2B MEF2D MESD METAP2 METTL16 METTL17 METTL25B METTL2A METTL2B METTL6 METTL8 MFN1 MFSD11 MFSD12 MGAT4A MGAT5B MICU1 MICU2 MIGA2 MINDY1 MIOS MIS12 MISO1 MKLN1 MKNK1 MLEC MLLT1 MMACHC MMD2 MMP17 MOG MON2 MORF4L1 MORN1 MORN2 MPHOSPH8 MPP2 MPV17 MPV17L MREG MRI1 MROH8 MRPL10 MRPL19 MRPL28 MRPL30 MRPL52 MRPS10 MRPS16 MRPS17 MRTFA MRTFB MRTO4 MT1G MTCL2 MTDH MTFMT MTMR2 MTNAP1 MTPAP MTR MTURN MTUS1 MVD MVP MXRA7 MYO5A MYRF MZF1 MZT2A MZT2B N4BP2L1 N4BP2L2 NAA16 NAAA NABP2 NAE1 NALF1 NAPEPLD NASP NBL1 NBPF1 NBPF11 NBPF14 NBPF15 NBPF20 NBPF3 NCAM2 NCAPH2 NCBP3 NCKIPSD NDE1 NDRG3 NDRG4 NDUFB1 NDUFB7 NDUFC2 NDUFV1 NDUFV2 NDUFV3 NEDD8 NEGR1 NEIL1 NEK3 NEMF NEU4 NF1 NFATC2IP NFIX NIBAN1 NICN1 NIF3L1 NIPA1 NIPSNAP2 NKAIN2 NLGN1 NLRP4 NMNAT1 NMT2 NOL9 NOM1 NOP14 NOVA1 NPAS3 NPLOC4 NPM2 NR2C1 NRBP1 NRCAM NRG3 NRXN1 NRXN2 NRXN3 NSD3 NSRP1 NT5C2 NTNG2 NUCB1 NUFIP2 NUP133 NUP42 NUP43 NUSAP1 NXPE3 OCIAD1 OGA OPA3 OPHN1 ORAI2 OSBP2 OSBPL10 OSGEP OSGEPL1 OSTM1 OTUD7B PAAF1 PABPN1 PAFAH1B1 PAICS PAIP2 PALM PAM16 PAPOLA PAQR5 PARG PARL PARP8 PATJ PBLD PCBD2 PCCB PCDH7 PCDH9 PCDHA4 PCDHB9 PCNX2 PCSK7 PDCD5 PDCD7 PDE1A PDE1C PDE3B PDE4B PDE4DIP PDE8A PDGFA PDP2 PDS5A PDXDC1 PDXK PDZD2 PDZD7 PECR PEDS1-UBE2V1 PEX2 PEX26 PFAS PFKFB3 PFKP PGAM5 PGD PGPEP1 PGS1 PHACTR1 PHACTR4 PHAF1 PHAX PHB2 PHC3 PHF7 PHKA2 PHYHD1 PHYHIPL PI4KA PIAS1 PIAS4 PICALM PIEZO1 PIGU PIGX PILRA PIP4K2A PKD1 PKN2 PKNOX1 PKP4 PLA2G4C PLCH2 PLCL1 PLCXD1 PLD3 PLEKHA2 PLEKHA5 PLEKHB1 PLEKHH1 PLSCR3 PNKD POGZ POLN POLQ POLR1B POLR1E POLR2J2 POLR2J3 PON2 POPDC1 PPARD PPIA PPIL3 PPIP5K1 PPM1B PPP1R12B PPP1R21 PPP2R2B PPP6R2 PRDX1 PRELP PRG2 PRH1 PRKAR2A PRKCSH PRKCZ PRKD2 PRKRIP1 PRODH PRPF3 PRPF4 PRPSAP1 PRR12 PRRC2C PRXL2A PSEN1 PSMB2 PSMD4 PSMG2 PSPC1 PSPH PTEN PTGIS PTGR1 PTK2 PTPN18 PTPRB PTPRD PUM2 PUS1 PVR PXK PXMP4 PYCR2 PYGB QKI QPCTL QTRT1 R3HDM1 RAB11FIP3 RAB11FIP4 RAB1A RAB2B RAB36 RAB37 RAB40B RAB7A RABGAP1L RABGEF1 RABL2A RABL2B RAD52 RALGAPA1 RALYL RANGAP1 RAPGEF3 RAPGEF5 RAPGEF6 RAPGEFL1 RASA4 RASAL2 RASEF RASSF1 RBBP4 RBBP6 RBBP9 RBCK1 RBFOX1 RBM19 RBM39 RBM4 RBM5 RBM6 RBM8A RBPJ RBSN RBX1 RCN2 RCOR3 RDH13 REEP2 REPS2 RERE RESF1 RFC2 RFFL RFTN2 RHBDD3 RHOA RHOBTB3 RIC8B RIGI RILPL1 RIMS2 RIMS3 RINL RIPK1 RMND5B RNF10 RNF114 RNF125 RNF130 RNF149 RNF170 RNF207 RNF215 RNF216 RNF220 RNF4 RNFT2 ROCK2 RPAIN RPH3A RPL15 RPL27A RPL28 RPL3 RPL30 RPL34 RPL35 RPL41 RPL5 RPL7L1 RPP30 RPRD2 RPS20 RPS29 RPS3A RPS8 RRP7A RSL1D1 RSPH3 RTCA RTN3 RTN4 RUFY1 RUFY2 RUFY3 RUNDC1 RUNX1T1 RYBP RYK S100A6 S100G SAMHD1 SAMM50 SANBR SBF2 SCAF1 SCAF11 SCAMP5 SCGB1D1 SCHIP1 SCN1B SCPEP1 SDE2 SEC11C SEC13 SEC14L5 SEC16A SEC31A SELENON SELENOP SELENOW SEMA4B SEMA6A SENP6 SERBP1 SERF1B SERF2 SFXN1 SFXN4 SFXN5 SGK3 SGTB SH2B1 SH3BP2 SHANK3 SHC1 SHPRH SIK3 SIMC1 SIN3B SIRPA SIRT2 SLC12A5 SLC12A6 SLC13A3 SLC17A5 SLC1A3 SLC20A2 SLC22A5 SLC24A2 SLC25A12 SLC25A16 SLC25A18 SLC25A23 SLC25A25 SLC25A27 SLC25A29 SLC25A32 SLC25A43 SLC25A53 SLC26A2 SLC27A1 SLC2A11 SLC2A3 SLC30A4 SLC31A2 SLC35D2 SLC35D4 SLC35E1 SLC35E3 SLC38A11 SLC38A5 SLC38A6 SLC44A1 SLC4A10 SLC5A11 SLC66A1 SLC68A1 SLC6A1 SLC6A17 SLC6A20 SLC6A7 SLC7A14 SLC7A6 SLC8A1 SLC9A4 SLCO3A1 SLF2 SMARCA4 SMARCD1 SMG1 SMIM7 SMPD4 SMYD4 SNAP23 SNAPC1 SNAPC3 SNED1 SNF8 SNPH SNRNP35 SNRPD3 SNRPN SNTA1 SNTB2 SNTG1 SNX1 SNX12 SNX21 SNX22 SNX32 SOBP SOCS6 SON SORBS1 SOS1 SPECC1 SPG11 SPG7 SPNS1 SPOCK1 SPOCK3 SPRYD7 SPTAN1 SPTBN1 SPTBN4 SPTLC1 SRC SRCIN1 SRD5A3 SRFBP1 SRP54 SRP9 SRSF4 SSBP2 SSR1 SSR3 ST3GAL5 STARD7 STEEP1 STIM1 STK35 STK4 STRIP2 STUM STX17 STX6 STXBP5L STXBP6 STYXL1 SULT1A1 SULT1A3 SUMF2 SUN1 SURF4 SV2B SWAP70 SYAP1 SYMPK SYN1 SYNE2 SYNJ2BP SYP SYT1 SYT11 TAB1 TAF1 TAF11 TAF15 TAF1D TAF5L TAF6 TAF8 TALDO1 TANGO2 TAPBP TARDBP TARS3 TBC1D8B TBCB TBL1XR1 TBP TBX19 TCEANC2 TCERG1 TCF7L1 TCF7L2 TCFL5 TCP11L1 TCTA TEAD1 TENM2 TERF2 TERF2IP TF TFCP2 TGFBRAP1 TGOLN2 THAP12 THEM4 TIMM13 TIMM29 TIMM50 TIPE1 TLK1 TM6SF1 TM9SF2 TMED4 TMEFF1 TMEM119 TMEM144 TMEM14A TMEM14B TMEM165 TMEM170A TMEM175 TMEM192 TMEM230 TMEM235 TMEM237 TMEM25 TMEM260 TMEM268 TMEM41B TMEM59 TMEM63A TMEM63B TMEM67 TMEM80 TMEM91 TMEM97 TMOD3 TMPO TMT1A TNIK TNKS TNPO2 TNRC18 TNRC6A TOM1L2 TOMM20 TOMM40 TOP2B TOP6BL TOR1AIP2 TOX TP53 TPCN1 TPD52L2 TPI1 TPM3 TPM4 TPMT TPP1 TPRN TPT1 TRAF3IP2 TRAPPC11 TRAPPC4 TRAPPC6B TRIM2 TRIM27 TRIM56 TRIM65 TRIM69 TRIM9 TRIP12 TRMT13 TRMT2B TRMT9B TRNAU1AP TRPC4AP TRUB2 TSLIG1 TSLIG3C TSPAN14 TSPAN31 TTC19 TTC21B TTLL11 TTLL3 TTLL7 TTYH1 TUBA8 TUBGCP5 TUT4 TVP23C TXN TXNDC15 TYRO3 UBA1 UBA3 UBAP1 UBE2B UBE2D3 UBE2K UBE2QL1 UBE3A UBE4B UBOX5 UBR2 UBXN2A UBXN4 UBXN7 UCHL1 UCKL1 UNC13A UNC79 UNC80 UPF3A UPK3BL1 UPP1 USP33 USP34 USP4 USP47 USP48 USP54 UTP6 UTY UVRAG UVSSA VAMP3 VARS1 VEZF1 VHL VMAC VPS29 VPS36 VPS41 VPS52 VPS53 VPS9D1 VSTM2A VTI1A VWA8 VWF WBP1L WDR31 WDR4 WDSUB1 WIPI1 WNK2 WSB1 WTAP XIAP XPNPEP3 XPO1 XTBD1 YJU2B YWHAE ZBED8L ZBTB1 ZBTB18 ZBTB24 ZBTB25 ZBTB3 ZBTB4 ZBTB46 ZBTB7A ZC3H11D ZC3H14 ZDHHC20 ZEB1 ZER1 ZFP14 ZFP30 ZFYVE16 ZFYVE28 ZGLP1 ZHX3 ZKSCAN1 ZKSCAN7 ZMYM2 ZMYM5 ZNF133 ZNF141 ZNF146 ZNF154 ZNF169 ZNF250 ZNF251 ZNF264 ZNF273 ZNF318 ZNF320 ZNF329 ZNF346 ZNF385B ZNF395 ZNF397 ZNF417 ZNF43 ZNF431 ZNF439 ZNF440 ZNF470 ZNF483 ZNF500 ZNF506 ZNF517 ZNF518A ZNF527 ZNF528 ZNF544 ZNF554 ZNF557 ZNF562 ZNF581 ZNF587 ZNF609 ZNF611 ZNF621 ZNF626 ZNF638 ZNF639 ZNF655 ZNF674 ZNF69 ZNF696 ZNF708 ZNF713 ZNF714 ZNF718 ZNF764 ZNF771 ZNF785 ZNF789 ZNF793 ZNF808 ZNF83 ZNF84 ZNF846 ZNF852 ZNF875 ZSCAN30 ZSWIM1 ZSWIM7 ZXDC ZYG11B

Column: supp_gr.162537.113_TableS3_105_known_editing_sites_in_CDS_hg19.doc-0-Gene
Caption: Supplemental Material
Genes (69): ALPL ARFGAP2 ARL6IP4 ATP6V0E2 ATXN7 AZIN1 BIN1 BLCAP BSCL2 C1QL1 CACNA1D CADPS CARM1 CCNI CD6 CDK13 COG3 COL6A3 COPA CRB2 CUX1 CYFIP2 FBXL6 FLNA FLNB GABRA3 GANAB GLI1 GPT2 GRIA2 GRIA3 GRIA4 GRIK1 GRIK2 HMCN1 HTR2C ICE1 IGFBP7 KCNA1 KCNMA1 KIF20B LIPH MEX3B MROH7 NEIL1 NIPBL NOVA1 NUDT16 NUMA1 OS9 OTUD6B PML PTK2 RSU1 SH3TC1 SON SPSB3 SS18L1 STRN4 TCP11L1 TMEM230 TRO TTLL3 UBA1 UTP14C WASHC4 ZNF169 ZNF638 ZNF70

Column: supp_gr.162537.113_TableS6_99_additional_editing_candidates_in_CDS_for_validation_hg19.xls-TableS6-genesymbol
Caption: Supplemental Material
Genes (85): ACTN1 ADGRA1 AFAP1L2 AMOTL2 ANAPC7 ARL3 BBOX1 BRWD1 CACNA1A CBLB CCDC85A CCNQ CDC40 CHD1 CHD9 CNRIP1 CPT1A CSTF1 DAB2IP DCUN1D3 DGKZ DLST DOCK4 DPF1 DSCAM DVL3 EIF4H FASN FLOT2 GBE1 GOT2 GSR GYG2 HAGH HPCAL4 ILF2 IRAK1 KAT2A KIF5C LRRFIP1 LTN1 MAD1L1 MED12 MORN1 MUC6 MYCN MYH9 MYLIP NCSTN NDUFS2 NDUFS7 OGDH PACSIN3 PDCD7 PPIA PRMT7 PSPC1 PTPRN RPE RPL14 RPS10 RRAGD RUNDC1 SCRN2 SIDT2 SMPD2 SNX13 SON SORBS1 SUCLG1 SUPT5H TBL1XR1 TM7SF3 TMEM181 TNRC6A TOMM7 TOX TRIP11 UBTF ULK3 USP5 WSCD2 XKR6 ZFR ZNF669

Column: supp_gr.162537.113_TableS1C_17745_editing_sites_merged_with_our_previous_study_hg19_.xls-TableS1C-genesymbol
Caption: Supplemental Material
Genes (725): AAK1 AARSD1 ABCB5 ABCB9 ABCC1 ABHD18 ABO ACBD4 ACSF3 ACSL6 ADAP2 ADGRE2 AFF1 AGMAT AGO4 AHCYL2 AHR AHRR AKAP9 AKR1A1 AKR1E2 ALG9 ANAPC16 ANAPC5 ANKDD1A ANKEF1 ANKHD1-EIF4EBP3 ANKRD40CL ANKRD44 ANXA2 ANXA4 AP3B2 AP4S1 AP5S1 APOBEC3D APOBEC3G APOL1 APOL6 APPBP2 ARFGEF2 ARHGAP28 ARHGAP8 ARHGEF12 ARHGEF7 ARIH2 ARMC10 ARMC9 ARPC2 ARRDC1 ARSD AS3MT ASB16 ASCC1 ATG14 ATM ATP5MJ ATP6V0A1 ATXN2 AUH AVL9 BAZ2B BBS9 BCLAF3 BICRA BICRAL BIVM BNIP2 BPNT1 BTBD1 C15orf40 C20orf203 C21orf58 CACNB4 CALML4 CALU CARF CASP2 CASP8AP2 CATIP CATSPER3 CATSPERG CBX5 CC2D1B CCDC125 CCDC127 CCDC24 CCL28 CCR5 CD46 CDC14B CDK10 CDK13 CENPN CENPV CEP85 CERS4 CFAP74 CFLAR CHKA CHRNB4 CHST11 CHST6 CINP CKAP5 CLASP2 CLDN11 CLDN12 CLIP2 CLTA CLXN CNKSR3 CNOT6 COA4 COPE COQ4 CORO1C COX11 COX18 COX7A2L CPSF1 CPSF7 CRCP CROCC CSAD CSGALNACT1 CSNK1D CSNK1G1 CTDSPL2 CTSB CUL5 CUX1 CWF19L1 CYCS CYSLTR1 DAPK2 DCAKD DDHD2 DDX47 DENND6A DFFA DHDDS DHFR DHTKD1 DHX30 DIABLO DIP2A DIP2B DLGAP3 DMAC2L DMTF1 DMXL2 DNAAF10 DNAH2 DNAH9 DNAJC2 DNAJC22 DNM1 DPH1 DPYSL5 DRAM1 DRC8 DTNB DUSP19 EFCAB11 EFCAB14 EFCAB6 EFHC1 EGR1 EHMT1 EIF3K EIF4E EIF6 ELAPOR1 EML4 ENAH ENDOV ENTPD4 EPG5 ERBIN ERCC4 ERMARD ETFA EXOC1 EXOC6B EXOG EYA2 EZR F11R FAABTP FADS1 FAM120B FAM185A FANCD2 FBXO36 FBXO4 FBXO46 FBXO9 FBXW8 FCAR FHDC1 FKBP4 FLAD1 FN1 FNBP1 FOXRED2 FSAF1 G3BP1 GALNT10 GASK1A GATD1 GBF1 GDPD1 GFOD2 GGA1 GIGYF2 GINS1 GINS4 GJD3 GK5 GLRX3 GLT8D1 GLTP GNB1 GNB4 GNE GNL3L GNPNAT1 GNPTG GOLGA4 GPALPP1 GPBP1L1 GPC6 GPT2 GRK3 GTF2H2C_2 GTF2IRD1 GTF3C1 GUSB H6PD HAMP HAUS2 HAUS7 HAVCR2 HDAC5 HDAC9 HEATR3 HGSNAT HIGD1A HINT1 HIP1 HLA-DOA HM13 HOMEZ HOPX HPS4 HSPD1 ICE2 ICMT IDNK IFNAR2 IFT22 IKBKB IL10RB INIP INPP5B INSR INTS4 IRAK1BP1 IRAK4 ITGA3 JMJD1C KANK1 KAT8 KATNBL1 KLF3 KLHL23 KLHL27 KLHL7 KNDC1 KPNA3 LCLAT1 LGMN LIMA1 LIMD1 LMLN LMNA LNX2 LONP2 LPP LRP11 LRR1 LRRC57 LRRC58 LRRFIP2 LSM14A LSM7 LUC7L LUC7L2 LYRM7 MACF1 MAGED1 MAP6 MAPK1 MAPK9 MARK3 MATR3 MAVS MBNL2 MDM4 MED18 MED26 METTL2A METTL6 METTL8 MFN2 MFSD11 MFSD12 MICU1 MIGA2 MINDY1 MIS18BP1 MMD2 MORF4L2 MPST MRI1 MROH1 MROH7 MRPL30 MRPL48 MRTFA MS4A14 MTCH1 MTCL2 MTF2 MVP MYL9 MYO5A MZF1 N4BP2L2 NAGLU NAIP NANS NAV1 NBL1 NBPF1 NBPF15 NBPF20 NBPF3 NCMAP NCOA1 NCOA3 NCOA6 NDE1 NDUFAB1 NDUFAF1 NDUFB1 NDUFC2 NDUFS1 NDUFV3 NEMF NFAM1 NFATC2IP NFATC3 NFIC NICN1 NIPBL NIPSNAP2 NMNAT1 NMRAL1 NOM1 NPAS3 NPLOC4 NPM1 NR2C2 NR3C1 NUMB NUP133 NUP43 NUP50 NUP58 NUTF2 NXN NXPE3 OGA OPA3 OSBP2 OSBPL11 OSGEP OSGEPL1 OTUD4 P2RX5 PAAF1 PABPC1 PAICS PALS1 PAPOLA PARP9 PARVA PCCB PCDHA9 PCNX2 PDE4DIP PDS5A PEX14 PFAS PGPEP1 PHACTR4 PHAX PHF6 PIGX PKD1L2 PLA2G4C PLD3 PLEKHA2 PLEKHA5 PMS2 PNPT1 POGZ POLG2 POLQ POLR1A POLR2F POLR2J2 POLR2J3 POLR3E PPARA PPIL2 PPIL3 PPIL4 PPP1R12B PPP2R5C PPP6R2 PPT2 PRKAR2A PRKCI PRKRIP1 PROM2 PRORP PRR11 PRR12 PSMA3 PSMA5 PSMB2 PSMB3 PSME3IP1 PSMG2 PSPC1 PSPH PTEN PTGIS PTPN2 PTPRA PTPRG PTPRJ PURB QPRT RAB11FIP1 RAB11FIP3 RAB11FIP4 RAB3GAP2 RAB40C RABEP2 RABEPK RABGEF1 RABIF RABL2A RAF1 RALGAPA1 RASA4 RBBP9 RBFA RBM27 RBM47 RBM5 RBM6 RBMS2 RBMS3 RC3H2 RCSD1 RDX RECQL5 REPS2 RFWD3 RGS20 RHOBTB3 RIC8B RIGI RIN3 RIPOR2 RNF10 RNF114 RNF125 RNF170 RNF213 RNF216 RNF24 RNF34 RNFT2 RPAIN RPL27A RPL30 RPL38 RPL7L1 RRM2 RRN3 RSPH10B RSU1 RUFY3 SACK1D SANBR SARNP SASH1 SBDS SBF2 SCAF11 SCD5 SCIMP SCN11A SDE2 SEC22A SEC23B SERBP1 SERF2 SERINC2 SERPINF2 SFI1 SFT2D1 SFXN5 SGK3 SH2D3C SH3BP2 SHE SHLD2 SHPK SIGLEC11 SIK3 SIPA1L1 SLC19A2 SLC19A3 SLC20A2 SLC25A51 SLC25A53 SLC27A1 SLC28A2 SLC35D4 SLC35E1 SLC35E3 SLC37A3 SLC39A11 SMIM7 SMN2 SMYD4 SNED1 SNRPA1 SNRPD3 SNRPN SNTB2 SNX12 SNX25 SNX29 SNX5 SOD2 SOX13 SPECC1 SPG11 SPG21 SPG7 SPNS1 SPTAN1 SPTLC1 SRGAP1 ST6GALNAC5 STAT3 STEEP1 STK17B STK24 STK38L STK4 STUM STX5 STX8 STXBP4 SULT1A3 SUMF2 SUPT6H SYT15 TACC2 TAF15 TAF6 TAOK1 TAOK3 TAPBP TARDBP TBC1D12 TBL1X TCEA3 TDRD1 TECR TENT4A TFR2 TGFBRAP1 THTPA TIPE1 TJP1 TLL1 TM2D1 TM7SF3 TMCO4 TMED5 TMEM131 TMEM165 TMEM170A TMEM192 TMEM38A TMEM53 TMEM63A TMEM91 TMOD3 TMPO TMT1A TNRC18 TOM1L1 TOMM40 TOR1AIP2 TOX4 TP53BP1 TPM4 TRIM22 TRIM27 TRIM73 TRIM74 TRMT2B TRMT9B TRPV3 TSLIG1 TSLIG3C TTC16 TTC19 TTF2 TWSG1 TXNDC15 TXNRD2 TYW3 UBA1 UBOX5 UGCG UNG UNK UPK3BL1 USHBP1 USP14 USP39 USP4 USPL1 UTY VHL VPS29 VPS35L VPS37B VPS41 VPS53 VSIG1 WAC WASF2 WDR31 WDR4 WDR86 WFDC8 WWOX XIAP XPR1 YIPF6 YLPM1 YTHDC1 YY1 ZBTB1 ZBTB24 ZBTB8B ZC3H14 ZC3HC1 ZCCHC7 ZDHHC16 ZFP30 ZFP64 ZMYM2 ZMYM6 ZNF154 ZNF169 ZNF177 ZNF233 ZNF264 ZNF266 ZNF277 ZNF3 ZNF320 ZNF329 ZNF417 ZNF431 ZNF439 ZNF440 ZNF454 ZNF468 ZNF500 ZNF519 ZNF527 ZNF529 ZNF549 ZNF552 ZNF568 ZNF573 ZNF577 ZNF587 ZNF589 ZNF605 ZNF644 ZNF684 ZNF69 ZNF7 ZNF721 ZNF83 ZNF839 ZNRF1 ZSCAN30 ZSCAN31 ZYG11B
